Paper: PMC5033653 (part 15 of 20)
Gene lists read by software from the paper's tables and supplementary files (Rummagene). Names were converted to human gene symbols, whatever the organism studied; row order is not kept.

Column: NIHMS753666-supplement-2.xlsx-pVA03-GENE_SYMBOLS
Genes (2026): PLIN4, PCNX3, EP300, DDX21, ABHD17A, C6, CCDC61, ANKRD30B, SURF6, FBXO5, KRTAP5-10, POLR3D, CCNYL1, NBPF12, PPP2R1B, KHSRP, ARSD, MROH9, AR, FEZF1, ZNF141, ALX4, NRK, TRPM7, SORL1, ZNFX1, HRG, CYP4F3, GOLGA8O, ZNF90, RIPK3, POLQ, GLMP, G6PC2, ATP8B3, AHNAK, KMT2C, HSCB, OTUD7A, IGF1R, HLA-B, SLITRK5, UMODL1, ICOSLG, ARFGEF1, LRRC39, LMNTD1, CNTNAP3, RALGAPA1, AGTPBP1, USP13, UTF1, SYVN1, DRC11, NAV3, DYRK3, KLHL4, SAMD12, ESYT1, TTLL5, MUC12, MAGEE2, RELT, TUBGCP6, PRNP, DDO, RCAN2, LRP5, SLC45A2, PRAMEF1, LRRC34, KRTAP5-5, TENM2, MOCS3, CD93, ZNF727, CBL, RPP40, ZNF230, MYO1A, ADAT1, LRRC45, NOB1, MRPL21, TRIM48, SNX27, GOLGA6L1, PTGES2, SLC6A3, ROBO3, NUP214, CHPF2, RHBDD1, CARD11, DCLRE1A, C8orf34, NLRP9, KIF25, CBR4, NOX3, TPSB2, ZNF441, ELOF1, ZNF804B, IGHMBP2, SIN3A, COQ5, SEMA4C, HRC, EPHB4, C3, CCDC159, DNAH17, TGS1, HGFAC, LIG4, SHF, CTCFL, RTF2, EPHB1, SPTBN4, TMEM150B, GOLGA6L10, PHRF1, PGRMC2, ZDHHC4, ADGRL1, MIIP, TMEM80, ALMS1, CPXM2, TIE1, MAP3K4, CNOT2, CEP164, WDR76, RASGRP4, METTL26, TYK2, KIF14, DTHD1, CCR8, TRIM67, RGMB, STAT6, MYH8, PRSS50, ASAP2, ARMC8, ZAN, MAP7D1, PLPBP, VCX3A, ZNF844, RESP18, POM121, CEP290, CDH26, HCN3, UACA, DNAAF5, LACTB, ARL13A, RPL3L, CACTIN, PCDHB3, IRF2BPL, LLGL1, POC1A, CNDP1, PHYH, DHRS4, CHD9, EMG1, PEX6, KLRF2, CHAF1A, ARNT, RAD51B, SULF1, DNAH1, ZNF429, OTOG, NUP205, MROH2A, SLC30A9, STXBP5L, TONSL, SEC24C, METTL4, KCNN3, PARP3, FANCA, ZNG1B, TCIRG1, PIDD1, SPATA31A6, CRLF2, SARM1, LILRB2, XBP1, CNTNAP5, LIFR, PRSS27, SLC36A3, DOK7, TTR, DUSP18, MED16, PI15, ANAPC5, ACAD8, PLXNB2, SLC35E4, DSP, ARMC9, ARHGAP24, MAGEE1, METTL23, ANKRD36, PEX39, LRRK2, FABP9, VSTM5, LMF2, NEB, TRAFD1, LTBP2, RMDN3, PERM1, C10orf53, PAGR1, DOCK1, FOXK2, SSC5D, BOD1L1, FAM161A, BAIAP3, ICE2, CRYAA, MAPKBP1, MAZ, CSF3R, SLC8B1, SLC12A6, APOL1, PPP1R3E, MICALL1, MAN2A2, OR2T34, BMP2K, ABCA8, NEFM, EDEM2, CITED2, GOLGA8K, NLRP11, NBPF15, CTNNBIP1, SPAG1, XIRP2, LNP1, IARS1, PLCB3, ANPEP, BRD10, VCX, ZNF646, CAPN13, MADCAM1, CABP5, CEP112, SLC12A2, AGAP4, OVOL3, SH3TC1, TBP, PLCB1, NOP14, ANGEL2, SENP5, NECTIN2, KRI1, CD248, TRIM24, DENND4A, MOGS, TLR5, PGAP6, PADI3, ANK3, TMEM128, GMEB2, CACNA2D3, FOXRED2, PLEKHA6, PLD1, AHCYL1, WNT10A, ANKRD26, CCDC71, GAB2, SZT2, PLXNA1, MRPL51, SEMG1, DENND6B, FAM169A, PGBDF, MC2R, PTS, KRTAP12-1, PTBP2, TTN, CPSF7, BCL11B, TMEM67, CANX, FBRSL1, ZC3HAV1, C6orf47, AHCYL2, RTBDN, GDF9, NEO1, KRTAP4-12, TMPRSS3, TSPO2, CXCR1, ADCYAP1R1, ERCC4, DRD4, MED15, JAML, GALNT16, GTF2F1, NR4A3, UBXN11, PAPLN, IL40, WDR36, GGT7, CELSR1, PABPC3, FAT3, OR4M1, UBR3, PCDHB12, PCDHA1, FREM2, PLG, WWP2, AGAP5, NPBWR2, ECM2, HLA-DRB1, IGSF9, TECTA, CPT1A, OR2H1, DOCK10, MSANTD4, NAP1L3, NYNRIN, HERPUD2, NOP58, RPL14, SLC4A11, CIMIP2A, FBXO46, GALNT11, WDR25, ZNF212, QRICH2, ZNF567, PLB1, COPB1, GMPR, SLF1, RETSAT, DDX60L, MSH5, ARHGEF10, IRS2, HPS6, DST, PDIA2, ADAM29, RGS12, SLC9A6, PCDH7, PFKL, FARS2, SYNJ1, SPATA31H1, DENND2C, TLN1, RPGR, OR2T35, SP140, CD38, ARHGAP9, GALNTL5, KRTAP9-1, ZNF365, ZNF43, TMEM139, BCHE, ACAT1, ADAP1, PCDHGB2, MICALL2, ZNF77, NME7, ADAMTSL1, RHOT2, ZXDA, ONECUT2, DEFB110, SFMBT2, PLEKHG1, TECTB, C2CD3, ADAMTS18, ZNF681, SLC26A5, THOC2, PLAU, REXO4, MUC4, GLA, FOXD4L1, TMC7, GMEB1, AUTS2, MOV10L1, COL14A1, ADNP2, PRKAG2, HSPG2, C11orf52, MAML1, PALLD, CPZ, MYO15A, EPHB6, KLHL23, ALKBH8, PCDHB15, MMACHC, NXNL1, NOC4L, HIVEP1, KMT2E, RGPD4, PCLO, PHKB, DNAH6, LRFN3, VPS37D, MPHOSPH8, MAGEA12, ASMTL, ZNF585B, ANKRD31, PRAMEF4, OTOF, CALCR, BAZ1B, DNA2, ATP5F1B, ZNF586, ZNF157, ATXN10, TSC22D1, SUMO3, EID2, SIPA1L1, SERPINB4, PEX5, APBB1, DMRTA2, MSH3, SLC4A9, SLC7A3, ZNF213, CATSPER3, CTAGE8, ZSCAN20, HRNR, MYO15B, ANKRD22, HOMER3, STAB2, SNAPC4, ABCB10, ALG13, PAH, ADAM17, CEACAM6, ADPRHL1, TBX4, GOLGA8T, ZNF224, IQGAP1, DGKH, SLC6A19, PDCD2, NPIPB11, PNKP, FRMD5, ANKUB1, LRRC37A2, DBX2, PHLPP1, POTEE, PRDM9, ATXN3, SYNPO, AKNA, DNER, ZNF345, KRABD5, HS6ST2, LILRB5, PYROXD1, HNRNPDL, AK2, MMP14, ZNF576, NFE2L3, KIR2DL1, ZXDB, OLR1, RNF123, VPS33A, PPP6R2, NUDT16, OR52B6, OR4F17, ACAA1, ZNF440, UGT1A10, F5, RP1, MRC2, MAD1L1, TUBA3E, SMG8, MPDZ, CEP192, LIAT1, BRI3BP, TRIP10, GOLGA6C, CLCNKB, CEP250, GOLGA6L2, HES6, ATXN1, SIPA1, HEATR1, IQCH, CGRRF1, SLC25A48, TRIM50, KRTAP10-7, UBR4, ZSCAN32, DHCR24, CREBBP, EMX2, CTNS, FAM216B, MAP4K2, TMEM132B, KRTAP5-7, LHX4, PUS10, STK33, CLDN5, MRPL28, LANCL3, MDC1, HTATSF1, SUV39H1, TTLL8, CATSPER2, PCDHB7, IKZF2, LILRA3, TIAM2, METTL15, UVSSA, ZNRF1, PDZD8, OR52B2, SKIDA1, MRGPRX1, USPL1, CFAP46, RNF19B, TNRC6B, USP32, NPIPB5, SLC43A1, TRERF1, POTEG, SYNE2, PLCB2, RAB27A, NIBAN3, FOXO6, MPRIP, RYR1, APEH, LOC102724971, POTEH, PPRC1, IMPDH1, TMPRSS7, ATXN7, PACSIN1, GOLGA5, POU6F1, CC2D1B, ADAMTS20, MAP3K10, FABP1, TSHZ1, SETD4, TSC2, TTLL7, ITPKB, MYBBP1A, WEE2, SBF2, FAM13B, ZNF730, THSD7B, ATXN2, MYH11, C17orf58, MYO16, SYT12, KNG1, SLC4A2, FLG, TCF25, DNLZ, CLSTN1, KLK11, SLC9A4, KMT2D, ZNF827, KRTAP1-1, ZFP36, PCDHA12, GTF2E2, P2RY8, CASKIN1, KRTAP4-7, TXNRD3, AIP, SCN9A, PCARE, KRTAP4-2, OR51A4, GPR179, KIF26A, PCDHA8, OR2T2, SMCR8, RERE, SYT7, OR10J5, GABPB1, LAMA5, FRMD1, JMY, FAM47A, F7, SMYD1, TRIB3, PRAMEF22, MPZ, ACAN, RBM15, NWD2, ADAMTS8, EVL, NEUROD4, YARS1, NIN, NTRK1, PDE4DIP, RBFOX2, MMRN1, SRP68, PGBD5, GNB4, CTNNA1, PROB1, GOLGA8A, ESPNL, HOXA3, EIF4ENIF1, PAQR4, CHD1L, SLC15A1, USP42, RBM34, DTNB, FAM241B, CEP85, TTC16, NPIPB6, ABCA3, TPCN1, FLT1, YLPM1, TRIM64B, NDOR1, ENAM, SETD2, POLG, DNAH2, RFTN2, LRP8, KRT75, ZFYVE16, TNFRSF18, ADAT3, SETD1B, PCDHA11, BHLHE41, PCIF1, NLRP2, MRPL58, CFAP77, PRG4, OR5K1, SLC2A3, FAAP20, ICAM1, OR5M3, CDK11B, CTIF, ZNF57, ZNF226, VWA3A, OR5H2, ZNF511, SPATA31E1, PABPC1L, TEPSIN, BDP1, UBXN6, GOLGA3, RNF148, FADS6, MOSPD2, SLC10A3, VPS45, ROMO1, KRT10, C1QTNF4, GBP7, PLEKHG6, PSMG1, SGCZ, TLN2, SPINDOC, ZNF425, FBXW8, OGDHL, ABCA4, IGSF1, ZNF714, LCOR, DHX37, ZNF674, ANGPTL7, GPER1, VRTN, GTF3C2, METTL6, FAM149A, SLC9A5, TSHR, RAD9A, SAPCD1, CRYBG3, DCBLD2, VSTM4, NCMAP, PACSIN2, LAMB4, KRTAP10-11, FOXD4L5, DCAF8L2, KRT18, EHBP1, RMP64, SLC34A3, FIBCD1, ZNF195, ZFYVE27, EXOC6B, VEZF1, KCNQ5, ITPRIPL2, LZTR1, SCAF4, TIMM22, CHST14, APLP2, TMOD4, MUSK, ADAMTS14, TRIM15, AKAP12, LIMA1, FGFR3, OR10Z1, IL11, ZNF708, CHRND, SLC34A2, GOLGA6A, SEMA6B, TTBK1, TMEM176A, ERAP1, FERMT2, MTX3, BCR, TRIOBP, PELP1, DTX2, NKX2-3, KRT9, ZFR2, C8G, ITPR1, GDF7, SAMM50, ANO8, TMEM38B, PALMD, ANKRD30A, MYO7A, EFCAB13, TBC1D7, ENOSF1, DOT1L, ME2, KBTBD8, ZNF558, MAK16, EPB41L2, MYCBP2, CLIP4, TRAF3IP2, MBD3L3, SPRN, SEC63, ATAD3C, DIAPH1, DBF4B, CISD3, ACKR2, UPF2, MUC21, ITGAD, TGOLN2, H1-5, ATAD3A, RHBG, LIMS1, HSDL2, NEDD4, WDR41, PHACTR1, MAPT, EIF3A, LYST, NBPF10, SMTNL2, CCM2L, RRP12, ZNF100, KMT2B, ELP1, AFP, PLXNB1, TTC27, ENGASE, KRT82, DDX49, ERAP2, ZNF850, CCL8, JMJD1C, HRCT1, FMN2, ZNF841, SIPA1L3, HLA-DQA2, AGER, ZNG1A, ARX, HLA-DQB1, ZNF529, C2, FOXD4L3, WFDC8, SSH2, ANKRD52, XXYLT1, AGFG2, C19orf38, SLC6A5, IFT74, POLH, CELA2B, ZNF664, WWOX, SLC16A7, ZNF787, FCN2, DOCK6, SLC7A13, GADD45GIP1, PISD, LRRC27, LGMN, ACADSB, RAET1G, MKI67, PHF21A, DYSF, SCAND3, RNF149, APTX, SLC9B1, CLIP2, LIX1, BTLA, CEBPA, ZNF626, EXD3, SPEN, SPANXC, SLC13A1, TRPM3, EHBP1L1, ZBTB7C, CD109, NOL11, IDNK, APCDD1L, SPP1, FERMT1, PIGL, TXNDC2, SEZ6L2, ZPBP, SMC1B, CHADL, P3H3, UBQLN3, PGPEP1L, PCDH8, ZSWIM6, TAS1R1, ZNF93, ODAD2, WDR45B, NUTM2G, ZNF536, NCAPH, ADAM9, KDM3B, FABP7, ATP12A, TCFL5, KIFC2, ATP7B, NACA, CAPN2, OR4C16, ZIC5, TSSK2, ATRIP, CNTNAP3B, AKAP5, EVI5, CLEC18A, HBS1L, SLAIN1, ZNF571, MUC2, NBPF1, ANKRD9, ESRRA, SOWAHC, SEMA4D, KLHL25, TENT5A, KRTAP5-1, MUC22, NCAPD3, NEU4, MESP1, PNPLA3, FBXO24, OR4B1, MARCHF7, PCSK5, TMEM231, DOCK9, VSIG2, PLEKHG3, DENND4B, MC5R, CCDC183, FBXO16, COL11A2, SPINK5, VWDE, MUC6, CDK5R2, BARX2, GALNT7, TGM6, SBSN, IL1RAPL2, MAPK11, NACAD, RANBP9, ARID1B, NCAM1, MAML3, LHX3, SULT1C2, HLA-A, ARID2, AVEN, MYO3A, ZNF280C, PRUNE2, DDX24, TP53TG3D, GATA6, RAX, TPSAB1, KIF27, SHANK1, OBSCN, PLEKHH3, PXDNL, NLRP1, CDX2, HLA-DQA1, SPRY4, IL20RA, PITPNM1, PER3, YME1L1, SH3D19, NOP9, GOLGA6L19, ECHS1, ITPRIPL1, ZNF71, KCNC3, GPX1, MAMDC4, ANKLE1, PARP12, FRG2, SYNE1, SAMD11, CPED1, NDUFB10, LMTK3, ATG2A, RAI1, RGPD3, AHCTF1, FAT4, GOLGA8Q, CFAP54, APOBEC3C, DAAM2, PDE3A, MYLK2, DZANK1, ALPG, IL21R, TSPY8, COL4A3, GAGE2A, CCDC175, TBC1D3G, GAL3ST2, ZC3H12D, NTRK2, CCDC177, TIMCC, SHQ1, ZBED4, DACH1, VTCN1, MFSD12, ATN1, NCOR2, CCDC88A, CHD3, TAX1BP1, FAM20C, UBQLN1, FLG2, MEMO1, SON, CRNN, TENT2, KRT12, DCAF17, CFHR2, OR4A16, OR5K3, PILRA, PIF1, CCL19, BTBD7, ICA1L, ATL3, CABIN1, PRB3, CBX4, MRPL54, C9, TPM4, BHMT2, EIF4G1, RNPEP, GPR84, DPPA4, PDX1, ZNF658, P3H1, PIWIL2, ADAMTS7, CPEB2, DDX51, IVL, FBXO36, SUGCT, ZNF623, INTS7, ADCY10, TMEM219, OR2T33, CCDC88B, MOGAT2, IL9R, ZNF343, PTPRH, KHDRBS2, ARL6IP4, SLC38A12, UBASH3A, SBF1, WBP2NL, CPSF1, SMIM18, ZMYND10, MUC19, KRTAP5-4, DECR1, POU2F1, NLRC3, ACO1, ACBD4, NOTUM, AIF1L, ADGRA3, MLH1, RBP3, KAT6A, ZNF766, COL7A1, ADAM8, TTC7A, TMEM245, NCR3, PCDH15, ERAL1, ADGRA2, IQSEC3, CCDC7, IRX1, FRG1, SP9, ZNF845, TEX15, SLC24A1, MRPS9, NRDE2, ATP13A1, CSF1R, CLDN16, DNAJC13, GHDC, RGS6, RNF220, CENPB, TSNARE1, FAM13C, ZNF726, SLC19A1, SPATA31F1, TCOF1, NLRC4, MICAL2, ANKS1B, SPARCL1, DUS3L, ZNF418, FBXO11, TSC22D2, PIEZO1, INF2, PLAT, VSIG10, TPRX1, PRKD3, DRC4, ANO6, OR2T29, CYP2S1, H1-6, CHST15, COLGALT1, ASTN2, HEATR5A, AXL, INTS5, SEMA6A, RCOR2, PIGT, FEZF2, CEP135, NR2F1, TMEM154, SFTPA1, TSC22D4, USH1C, TYRO3, SEPTIN7, ARID5B, ESX1, SLC8A3, CCDC81, IL33R, ITGAX, NOG, INPP5K, TUBAL3, PAK6, FAM186B, ANKRD11, PTPN3, COL17A1, CYP4V2, TTI1, NCKAP5, OR4X2, MUC8, CDH11, PNPT1, WASF3, YY1AP1, PCDHAC1, TEKT5, DNAH10, SMLR1, ZNF208, CLK3, MMP2, ZNF419, RSAD1, ADCY4, AMZ1, CDK9, IFITM5, PPP2R3A, OR4C46, KRTAP4-5, CILP2, PCDHA10, PLD2, FOXD4L6, ADAD1, OR10G9, KIF21B, PTPRT, CAMTA2, FCGBP, ANGEL1, PCDHA13, ADCY7, SLC67A1, BLVRB, MACF1, NABP2, NPIPA8, PLCZ1, PLBD1, NAGLU, COL18A1, VPS13A, SLC35A5, DHRS2, ANKK1, UNKL, AFTPH, ATAT1, GALNT5, TSFM, ACADL, NUDT19, ZNF596, FAM47C, PCDHA7, GTPBP3, ZNF205, DHX57, EPOR, SLC37A1, ANXA5, STAG3, AFF1, TMX2, RAPGEF1, SLC12A8, ABCF1, BCLAF1, PKD1, C5orf47, FLRT1, DEPDC7, PHC3, MYH7, LRRC49, NFATC2, SPARC, KRTAP9-2, ITPRID1, TPR, RNF213, SAFB2, ARHGEF37, MFSD6L, STAC2, SHANK2, SPATS2, BRWD1, TTC28, KCNU1, LRP1, OTUD6B, EDIL3, LZTS3, SRRM2, RWDD1, ANGPTL3, SCNM1, EFNB1, ZNF154, LONP2, MEF2A, CRLF1, RNF135, POP5, C8A, ARHGEF17, IFNAR1, ZNF91, SPACA3, ERICH3, IKBIP, AIMP1, ZNF492, KBTBD13, HTT, NPHP3, TRIM35, ARMCX4, EPHA7, LPIN2, PPFIA4, ZNF101, PYGM, DMBX1, SUCNR1, TRAK1, ABITRAM, NBPF14, DTNBP1, ADCY2, NEFH, HLA-C, AGAP6, LRRC38, ZNF516, IL10RA, C6orf132, ZNF544, TIRAP, ATP8B1, AHNAK2, PIGO, LRTM3, WDR75, PDGFRL, FAM186A, KRT6B, GOLGA8H, AGBL3, WDR86, PKP1, LILRA6, CDC45, MCM9, EFR3A, FIG4, LDB3, MAGI3, ZNF66, POLR3C, ZMYM6, SLC13A2, BTNL9, CGB8, APPL2, GALNT18, CEP128, ARHGAP4, CCDC40, CDHR5, TINAG, TMEM175, MUC13, NWD1, TBL3, PRRC2B, OR4C13, RBMXL3, ZNF284, ZNF700, GOLGA6D, PCNX1, ALK, MUC7, POLM, LILRA2, TCHH, OR4Q3, ASPN, TBC1D3B, MUC16, HLA-DRB5, SIRPG, PTPN13, NDST2, FAM178B, CACNA1S, NUP93, DYNC2H1, EFCAB6, ZNF480, FOXP2, SYCE2, CCAR2, KRT35, ANKRD34B, CALB2, BIN1, PRDM12, ACADVL, ECEL1, BCL2L12, ZNF746, TES, LRRC2, CDON, SKIC3, KRTAP4-6, MYO7B, HOXB4, CCNJ, ADAMTS5, MN1, APC2, RBM28, CD163, LACTBL1, BLMH, ARHGAP33, BCL2A1, OR2T10, TSPEAR, TRDMT1, ADGRA1, REPS1, OSBP2, DPY19L3, HSF1, GOLGA8S, ZNF729, DERL2, SPMIP11, FUT5, PCDHB13, KY, KDM6B, NVL, TRPV2, MTERF2, MAS1, PRG2, DACT3, GCN1, PRKD1, PCED1A, SDHD, PDPR, HAGH, GSG1L, PKD1L1, NBEAL1, LRP11, AKR1C1, FUT4, SIRT6, TRPM5, RBM11, CACNA1A, TMPRSS9, TAL1, C10orf71, THOP1, SDK1, IMPG2, PEG3, GPR137, WRN, FBRS, FLNB, CCDC89, PCOLCE2, GOLGA8J, RUFY1, KDM5A, KRTAP4-3, MPHOSPH10, DOP1A, GPR107, KCNC2, WIZ, TRIM38, ARHGAP5, EXTL3, ONECUT3, ZNF721, ATF6, MLYCD, SMAP1, KLHL31, CFI, CAMKK2, SEC16A, ERCC6, GARRE1, DSPP, CAMK2D, KRT26, MMRN2, ZNF391, SORT1, USH2A, CMBL, CSRNP1, ZNF219, DHX8, NR1I3, ZNF267, NEDD1, PRB2, TAAR6, SPEG, KRTAP4-8, TMEM115, ZNF749, WDR62, SLITRK6, NOXRED1, ZNF660, SP8, HNF4G, TUBA8, FCGR2A, PIMREG, CNBD2, TPSD1, SOWAHA, IK, GPSM1, TEKTIP1, AMDHD1, FOXD3, PRKRA, CMYA5, PREX1, DUOX1, CYP26C1, C1QTNF2, FRMD3, ZNF462, GPC6, TRMT44, DARS2, NOTCH4, ZNF280D, IQCE, CROT, FBF1, HTR2A, CTNNAL1, WDR90, RABGAP1L, MAN2B1, PAM16, NBPF9, LRP2, CHD7, TTLL4, RPRD2, AGAP3, ADAMTS16, CFAP210, SNRNP200, TBCCD1, PRPS1L1, SEMA4B, C17orf107, PTPRQ, SLC45A1, PIGW, GAGE12J, COBL, PCDHA5, CCDC149, GAGE10, CCL16, ZNF791, ZNF30, CTBP1, PFKFB3, SYNPO2L, OAS3, PPP4R1, ZNF549, VILL, PSMD5, ADAMTS2, LRRC31, SENP6, ARHGEF12, SPTBN1, CATSPERT, TTC6, ABT1, CBLC, MUC3A, GATA3, FAM187B, SPMIP4, CCDC120, YAP1, TICAM1, ADAM12, TCF21, GPATCH4, FAM135A, RBM20, ZDHHC11, SH3BP1, ERICH6, DDX50, UPK3BL1, DNAH11, PRB1, NISCH, CMTM7, MTUS1, TNFRSF10C, FAM171B, GLS, CCDC74B, EFEMP1, BAG6, CSPP1, FRMPD2, MKNK2, BARD1, KIF1A, APOBEC1, UNG, IKZF5, FAM8A1, PLCL1, TMEM145, REST, PDE7B, RBM12B, ABCA12, GATD3, P3H4, PSMB9, ERMAP, MYO1C, HDAC6, CEP295, CIT, EEA1, DCT, CC2D2A, KMT5A, DHX16, DYNC2LI1, SSTR1, KRT76, RP1L1, KLHDC4, TBCEL, C19orf25, SH3GLB1, EDC3, MLLT3, SOX3, ENC1, LMOD3, DUOXA1, RNF20, USP17L18, GLDN, SCAMP2, MUC5AC, MRTFB, C7orf25, ANXA3, TMCO4, SRGAP3, CRAMP1, XKR7, GLI1, NECAB3, CDCA8, SHC2, IGFBP6, SLIT3, LSM14B, FUT3, KANSL1, PLSCR5, PLA2G2D, NCKAP1L, AOC2, AP1G2, OR5F1, DHTKD1, TMF1, CDC42BPG, TOP6BL, PKDREJ, CROCC, ODF2L, CYP3A43, PLA2G4E, AGL, STK35, GRIK3, DIPK1B, ZDHHC13, TXNDC5, TMEM232, XYLT2, CYFIP1, RNF103, SCRIB, TMEM8B, CTAGE1, LYSMD4, SPDYE1, GLIPR1, FAF1, ABCD4, EVPL, DNAH9, SLFN13, PCBP3, INO80B, LILRA1, NPHP4, ZC3H3, POLE3, RIMBP3, IL2RG, CCDC106, SLCO4A1, NDUFV3, SEC62, TBC1D31, SAA4, LMO7, STK11, CIMIP4, ACSF2, MYL11, PILRB, HMX3, FAT2, GP1BA, FOXO3, BRCA2, CSF2RA, INPP4A, UGT2B7, DNAH8, PRB4, KIAA1549, UGGT1, GOLGA6L6, TNKS, AREL1, GOLGA8R, RTP4, P4HA3, GBE1, ZNF546, EXOC3L2, DLX6, HARS2, RRBP1, CCSER1, DDX52, PTGR3, MFF, EPHA6, OSTF1, MROH2B, NOXO1, PRKDC, PKD2, TRABD2B, PTCHD3, LRRC75B, RICTOR, HARS1, CCDC63, DPH7, GAREM2, SPG11, USF3, SPHK2, GOLGA8N, DGKQ, EXO1, ZC3H6, GAD2, FOXD1, BICRA, MUCL3, OR11H1, IL1R2, LBP, AKAP8, SYCE1, ORAI1, MAML2, ABCC1, ISM2, SH3BP4, AXIN1, TMEM207, ARSF, ZNF808, ITGB4, CACNB1, TECPR1, AEN, SP1, TNRC18, CNOT12, VPS72, ARID3A, PRX, SCARB1, DRD5, SHOX2, THNSL2, ARHGEF5, SNTG2, SLC7A2, RPTN, PRR21, ALPK1, LIPG, ZFHX4, PRMT3, CD5L, SAMD9, METTL27, CEP152, RAB11FIP3, TMC2, DNAH14, IFNA10, EPB41L4A, UAP1L1, ATP8A1, AP3B1, CHTF18, BSN, KIF3B, CLCN1, RHNO1, FREY1, MCM5, RPUSD1, FHAD1, EPB41L4B, GUCY2D, HAUS1, ITGA11, ZNF143, MX1, NTSR1, ZNF585A, NECAB2, ZMAT1, TLL2, TRPA1, ATP1A4, TDG, CYSLTR2, AHSA1, NXPH3, MYO1G, SLC12A4, NBPF20, DERL3, FOXR1, DAB2IP, DCHS1, GRK7, RAP1GAP, SYCP2L, RCL1, CMTR1, NPR3, INTS4, MYO1E, HAL, IGFN1, LRRTM4, RADIL, LRP4, C16orf96, OGFR, GZMB, KIAA0319L, AP1S3, ADGRF3, TFAP2D, SAMD1, ADAM7, MUC17, PODXL2, CERKL, CGREF1, CLCA1, CNOT1, DNAH12, ZDBF2, SHANK3, TMEM247, LRRC37A, MANEA, PCNT, SCNN1D, COL25A1, ZKSCAN8, GARIN1A, ZNF232, TNFRSF4, ENSA, SEMA4G, TBC1D8, GBF1, CAPRIN2, KRT86, FAM120B, RASAL1, ZNF880, KRTAP10-6, RBBP8NL, CLVS2, TBXA2R, FBXO21, SPAG8, NRG2
